Paper: PMC11043337
Source: Rummagene, which extracts columns of genes from supplementary tables. Genes are given as human symbols even where the study used another organism, and not in the table's order.

Column: 41598_2024_Article_60197.nxml-Table_1-Target
Genes (13): AKT1, ATG7, CCL17, CCL2, CXCL3, GAPDH, IDO1, IL10, LIF, MAP1LC3B, MMP2, TGFB1, TNF

Column: 41598_2024_60197_MOESM4_ESM.xlsx-Sheet1_of_Supplementary_Table3-List_of_the_top_200_DEGs_in_IronQ-treated_PBMCs_from_healthy_donors; 41598_2024_60197_MOESM4_ESM.xlsx-Sheet1_of_Supplementary_Table3-Unnamed_1
Genes (197): A2M, ABCC5, ACE, ACP2, ACVRL1, ADO, ADORA3, AGRN, AKR1A1, ALDH4A1, ANXA2, AP1S1, APOE, ATG4A, ATG7, ATP6V0A1, ATP6V0D2, ATP6V1A, ATP6V1B2, ATP6V1C1, ATP6V1D, ATP6V1H, BATF2, BCAR1, BCAR3, BCAT1, BCL2L1, BMAL2, BMP6, C1QA, C2, CABP5, CAMK1G, CBS, CCL19, CCL7, CCL8, CCR5, CCR9, CD163L1, CD19, CD1D, CD209, CD59, CD63, CD7, CDK18, CDK4, CLU, COL23A1, CR2, CTSB, CTSD, CXCL1, CXCL2, CXCL3, CXCR4, DAB2, DUSP3, ELANE, ENG, EPB41L1, EPHB2, EPX, F2R, FABP4, FDXR, FOS, FOXP3, FPR3, FTL, G6PD, GAD1, GALE, GALR2, GATA6, GCGR, GDF15, GGT5, GNG12, GNG2, GP1BA, GPC4, GPNMB, GPR68, GPX4, GRIN1, GRIN2D, GRIN3A, GSTT2B, GTF2IRD1, GZMB, HPGDS, HRH1, HSD11B1, HSPA5, HSPB1, HTR3A, HTRA1, IDH1, IFNB1, IFNG, IGF1, IL10, IL18, IL18BP, ITGA11, ITGA3, ITGB8, JMJD6, KCND3, KLRC2, LAMB2, LAMP1, LGALS3, LGMN, LGR6, LPAR1, LPAR5, LPIN3, LRP5, LRRC70, MAPK12, MCL1, MGST3, MMP14, MMP19, MMP9, MPP3, MRAS, MS4A6E, MSR1, MT1E, NCEH1, NFE2, NOTCH3, NQO1, NR1H3, NRP1, NTRK3, NUPR1, P2RY12, P2RY14, PDGFB, PDPN, PER1, PF4, PITX1, PLA2G7, PLAU, PLD1, PLTP, PLXNA1, PMP22, POU5F1, PPARG, PRDX1, PRKG1, PTGFRN, RAB13, RAB3IL1, RAPGEF3, RASL10A, RGS1, RND3, RPS6KA2, RRAGD, S100B, S1PR2, S1PR3, S1PR5, SCARB1, SDC3, SDC4, SH3PXD2B, SLC28A3, SLIT3, STARD13, STXBP1, SUCNR1, TAS2R4, TBXA2R, TEAD4, TGFBI, TGM2, TIMP3, TSC22D3, TUBB1, TUBG1, TXN, TXNRD1, TXNRD3, VAC14, VCAN, WNT5A, WNT5B, ZNF185

Column: 41598_2024_60197_MOESM4_ESM.xlsx-Sheet2_of_Supplementary_Table3-List_of_the_top_200_DEGs_in_IronQ-treated_PBMCs_from_diabetes_donors; 41598_2024_60197_MOESM4_ESM.xlsx-Sheet2_of_Supplementary_Table3-Unnamed_1
Genes (215): A2M, ACE, ACO1, ACOX2, ACSM5, AK8, ALAS1, ALAS2, ALDH1L2, ALDH7A1, ANXA2, APOE, ASPM, ASS1, ATP1B1, ATP6V1A, AURKA, B3GAT1, BATF, BCAR1, BUB1, BUB1B, C1QA, C1QB, C1QC, CBR1, CBS, CCL1, CCNA1, CCNB1, CCNB2, CCND1, CD1B, CD209, CD244, CD247, CD80, CD8A, CDC20, CDCA2, CDCA5, CDK4, CDKN1C, CDKN2D, CDKN3, CDT1, CEBPA, CHST12, CHST15, CHST7, CLU, COL18A1, COL6A1, COL8A2, CRABP2, CSF1, CSTB, CTNNB1, CYGB, CYTH1, DCSTAMP, DDO, DGKI, DHCR24, DLGAP5, DOCK1, DOCK3, DSE, DTNA, DUSP1, ECM1, EGF, EMILIN1, EPB41L1, EPHX1, ESAM, ESPL1, EZR, F2R, F3, FABP3, FABP4, FADS2, FASLG, FBLN2, FBP1, FCER1A, FCGR3A, FH, FLT1, FOS, FOXM1, FTL, FYN, G6PD, GAL, GAS6, GCAT, GDF15, GGT1, GGT5, GPC4, GPD1, GPT2, GRK5, GSN, GSTT2B, GZMM, HBA1, HBA2, HBB, HECA, HMMR, HOXA10, HPGDS, HRH1, HSD11B1, HSPB1, IGSF6, IL18, IL22, IL2RA, IRAG1, IRS2, ITGA11, ITGA3, ITGA4, ITGB1, KCNE1, KCNJ5, KCNMA1, KIF23, KIF2C, KIF4A, LDHD, LGR6, LIPA, LPAR1, LPL, LRRK2, LTBP1, LYN, MAP3K8, MDH1, ME1, MELK, METTL1, MGST1, MGST2, MITF, MSR1, MYBL1, NAB2, NCAPH, NEK6, NES, NEURL1, NFKBIA, NQO1, NT5M, NTRK2, P2RY12, PAWR, PCGF2, PDP1, PF4, PGD, PKMYT1, PLD3, PLTP, PPIC, PPM1L, PRDX1, PSPH, PTGS2, PYCR1, RPS27A, S1PR3, SCD, SDC4, SELP, SERPINE1, SH2D1B, SH3PXD2B, SKA1, SLC12A5, SLC1A4, SLC1A5, SLC25A37, SLC6A9, SPC25, SPTB, SRGN, SUCNR1, SULT1C2, TARS1, TGFB1, TGM2, TIMP3, TK1, TNC, TNFAIP3, TREML1, TUBA1B, TUBG1, TXN, TXNRD1, TXNRD3, TYMS, UCHL1, VAV3, VCAN, VEGFA, VEGFD, ZBP1
